Paper: PMC9877624
Gene lists read by software from the paper's tables and supplementary files (Rummagene). Names were converted to human gene symbols, whatever the organism studied; row order is not kept.

Column: Table_2.DOCX-0-Proteins
Caption: mice lung samples at 3 dpi compared with the KO control at 0 dpi (**Supplementary Table S2**)  Click here for additional data file
Genes (13): AIF1 APOA1 CALR GSR HSPA2 PFN2 PKM PLD3 PML PRTN3 PSAP STAT1 TLR9
